Paper: PMC9137296
Source: Rummagene, which extracts columns of genes from supplementary tables. Genes are given as human symbols even where the study used another organism, and not in the table's order.

Column: sj-xlsx-1-car-10.1177_19476035211069246.xlsx-Sheet1-Unnamed_0
Caption: sj-xlsx-1-car-10.1177_19476035211069246 – Supplemental material for Comparison Between Arthroscopic and Histological International Cartilage Repair Society Scoring Systems in Porcine Cartilage Repair Model  Click here for additional data file
Genes (11): C2, C3, C4A, C6, C7, C9, CD80, ENPP3, ID1, NDUFA2, PLEKHM1
